Source: Rummagene, which extracts columns of genes from supplementary tables. Genes are given as human symbols even where the study used another organism, and not in the table's order.

Genes (1568): PA2G4 SH2D3C LDAH PSMD6 SRRM1 PPP3R1 CDIP1 PLEC CDC73 MARK3 RAI1 PREP DENND5A ARF3 UBE2G2 ENKD1 ADIPOR2 CERS2 SEC11A HMGN2 CHAF1A TXNDC5 MAST1 ZNF227 CSK BCL7B SRRM2 EFNA3 AFF2 BTG4 STUB1 R3HDM4 GTF3C4 FHL3 MYH7B PNN CYCS SUPT16H MRPL33 NOTCH3 CARD10 SLC2A1 PFN1 NIBAN2 RHOQ COMMD7 THOP1 ASNS NPRL3 DAPK3 NAPG RPL23 CTDNEP1 ZC3H14 KIF22 H1-4 ARHGEF7 VWA8 SPEM2 SMARCE1 EFHD1 RGMA NCKAP1 HMX1 THRA EPPK1 UBXN4 GPATCH4 PPP4R3B HID1 BNC1 NKX6-3 TMC6 UBE2R2 TMEM121 KIF2A NONO UBA52 PARP16 ARHGEF17 TPM4 WIPF2 ATRX HES4 PCGF2 UBA1 DNAJC13 IHH DVL1 ATN1 NLRC5 ARL8B BATF3 RIMS4 SMARCC2 VPS37D BUD13 EIF1B ZIC5 ATG4B SRSF7 FBL CHEK1 USP44 ZSCAN25 SLC36A4 USP34 TM9SF3 ADARB1 PMAIP1 ZDHHC16 WIPF3 ANKS1A ERMP1 SEC14L1 SLC52A2 BCL7A HIRA MICOS10-NBL1 MZT2A GJC1 ADAM15 KCTD12 AMOT ATF5 SLC9B2 HCFC1R1 LONRF2 THG1L CPSF6 CHCHD10 RBMXL2 RCC2 RAN NCAPD3 KMT5A VAT1L CKAP4 MACROD1 PLCD3 TEAD4 PQBP1 WIPF1 ANKHD1 ZNF580 MAP2K2 EXOC3 HACL2 PHF19 STX1B PDCD10 CCDC12 PDIA3 CNOT6 INSM1 MZT1 PSAT1 MAP7 NBPF1 OTUD1 BRCC3 RPN2 RNF168 BCCIP NT5DC3 GBF1 GRK5 PTGES3 SF3A2 HIC2 NFATC2IP PALLD HNRNPA3 EIF5A LMNA CRACD PVR ABL2 BMI1 TOP6BL QKI RAPGEF1 BPTF METRNL SAP18 PAX6 GSS PIK3C2B PNPLA6 MAP1LC3B SYNPO ITPRIPL2 CSPG4 TOMM40 LMNB1 RANBP9 RANBP1 ATAD3A MAZ KCNK1 MEIS3 PRDX5 BIN3 WIPI1 URI1 GATAD2B LUC7L ZNF816 CLTC CD2AP TCERG1L ZNF219 TTLL11 MTHFD1L HNRNPD GRIP1 RPS24 ADAMTS8 PRPF31 GTF3C6 CAMTA2 RIMKLB CASKIN1 LRRC41 HPRT1 PPP2R2A HNRNPU MUC5B KNOP1 PKN1 PGRMC2 CUL3 UBA2 TTYH2 NUCKS1 FAM32A ILF2 ATF4 ATP5F1D NUMBL FNBP1 NPM1 SLC30A5 SP3 TYMS UBB MKNK2 RELN WBP1L SYNPO2L TNK2 ANKRD9 UBALD2 MBD3 NCOR1 ST7L DENR DSE ACTB OTUD5 SNRNP70 RPL4 RPL12 ZNF581 SPEN HS3ST4 NUPR1 PRC1 TUFT1 FKBP5 SBF1 OAZ1 ABCG2 LAPTM4B FASN POLD2 UBE2I QRICH1 SNRNP25 HNRNPH1 HMGB3 RRAGC SEPTIN1 ARIH1 SACS NAA10 DVL2 ARHGAP11A AP2M1 NAA50 CAPN10 SENP3 SAMHD1 GOLGA6L4 FEZ2 ITGB4 LY6E PPP1R14B CGGBP1 ADGRB1 BCL11A TCF7L1 ANKRD28 TUFM HCN2 YLPM1 GNB1 CLDND1 VEGFA ARPC5 MAPKAP1 CLIP3 WDR41 BRSK1 HUNK FLII GPRC5B EIF4E FASTK AZI2 MAPK1IP1L UBAP2L PSMC3 PABPC1 GLYR1 HOXC11 ZBTB21 SUMO2 BLVRA YME1L1 ARAF RB1 GTPBP1 TGFBR1 RPL41 MDH2 COPS9 DYNC1H1 NEFL ADAM22 SARDH H2BC18 BCL9L ADISSP YWHAH SHISA5 FAU AP2B1 NFAT5 BZW2 GAPDH SMARCA4 MAMSTR HJURP UBQLN4 UCP2 TAF9B NR2C2 RUMY2 MATN3 SLAIN2 FBLN1 EDA BAIAP2 LOXL1 PDCD6IP EEA1 FEZF2 DNPH1 HCN1 KCNJ11 SOX12 HSP90B1 MLST8 KLF16 NRXN2 CACYBP TCEA2 FOXO3 STAU1 LAMP1 CDCA8 NUP133 GULP1 ARHGAP12 USP7 FLNA BAZ1A MBD2 SUMF1 RMI2 CA11 TRAPPC11 ZNF598 PSME3 YTHDF2 IFT54 TJP1 TIMP2 RPS16 NEXMIF ALDH18A1 SH3GLB2 PPP1R12C PIK3IP1 RPL37 GCGR KIF1A SIMC1 RTN1 MZT2B CDIPT HEY2 NDST1 HNRNPH3 JMJD8 PPP4C TEX261 SCAPER HMGN5 DZIP1 GRAMD1A CKMT1A TUBB2B CACNA2D1 WDR5 SF3A1 PRKCQ FKBP8 ZDHHC2 E2F2 KLHL29 PPP2CA PGP MYBL1 NR4A1 YBX1 PDAP1 LTK RPL8 MAFK ZNF358 RBM25 EGR3 WASF2 JAG2 NOL7 TMX4 TGIF2-RAB5IF FRA10AC1 CLIP4 IFITM10 BCOR RNF214 VAMP2 PPAN-P2RY11 COL6A1 WDR62 TRABD CREBBP ZFAND3 UBE2H MANEAL SKIC3 MIS18A AHSA1 FOXN2 PIAS2 H1-2 NPDC1 MYH9 FAM20B VHL RTTN WDR35 PPP6R1 RPL3 DDX23 DNAH11 SERP1 MAPK12 ST13 CCDC6 TCP1 SNTB1 DYRK2 POLR2A PSIP1 HLF FTO USP9X ZYX MSRB2 AGRN TMEM214 ZNF395 EIF5B DZIP1L ZNF570 HAGH ZNF713 IRS4 SLC19A1 HADH TAF9 PDCD11 PRRC2C TCERG1 NUDC CACNA2D2 XRCC6 POM121C PACC1 CCDC91 GRB14 SMYD3 FMN2 EXO1 ENTREP3 ALDH2 POU4F2 SFPQ PURB STX4 ACAN GRK2 MED25 ABCA3 MAPRE1 TBC1D9 NCLN HSD17B4 RHOB FKBP4 ZNF382 UBE2O TLK1 TUBB6 TRIOBP ENO1 NUCB1 WASL CARS2 MEIS2 ALDH5A1 GNAS WDR7 MLLT1 UBE2K IGSF21 MGRN1 TUBB4B INCENP PRB4 RPL35 RBPMS2 ATP5MC3 VPS13A COP1 EPN1 GDI2 RTL8C NR5A1 GNAI2 NUP153 PABPC4 RRP12 CCNF RERE UHMK1 SET FANCI ORAI2 TMEM160 UBP1 SPTBN5 RPS10-NUDT3 ZFHX3 TSPAN7 TPI1 ALKBH7 ZNF575 PKDCC ZNF574 NKX2-3 PSMD4 NAA15 KPNB1 PCBP1 CCM2 ADCY6 ZMIZ2 ZIC2 NOTCH2 TRIM67 LMOD1 CEP112 JUP S100A11 CNNM1 CHMP4B SOX1 SYMPK PNRC1 RAB7A ATF3 SMAD9 IER5 SREK1 FBXO9 KIAA2013 SFRP1 HBP1 NRARP CTDSP1 GTF2I HSD17B14 LAMP5 RUNX1T1 DLG1 SPOUT1 PRKCA EVX2 HMGA1 PARL ASXL1 SOX18 STMP1 PCM1 BICRA PHKA1 CNNM3 ABHD17A GIT1 CATSPERG TRMT112 BRD3 RAP1B B4GALT2 PAPOLA ZFP36L2 KRIT1 RNASET2 NOP53 SMOC1 SIX1 PPP1CC EWSR1 PHLPP1 ABCD1 CBX5 PAFAH1B3 SMG1 PGAM1 BRD4 GNB2 CAVIN1 TOMM20 UBE2Z DISP2 MSI1 DENND4B HSPA5 CEP55 CCPG1 IKZF4 PTP4A1 AURKA SSBP3 HOXA3 CTCFL GOLGA6A TPCN1 ARHGDIA FOXP4 FAN1 STAT5B UCHL5 CNTFR ATP1A1 PSMA5 EXOC8 REPS2 ACTR2 TUBA1C GOT2 AIFM1 SND1 TLE5 TELO2 RPS19 TMUB1 CEP170B MED4 ERF TUT4 GDI1 SOD1 MARVELD1 HDAC4 SYPL2 EEF2K WLS DAP ANK1 LARP6 PURA HDLBP MUC16 EPHA2 HNRNPM VPS37C KIF3B HMGB2 NGEF HOXD1 UBXN1 MYO6 MINK1 CARMIL1 RPA1 STC2 CCDC160 TMEM50A ZC3H13 TAF1D MCFD2 SLC25A24 FARP1 CLIP2 KRTCAP2 FCER1G ECHDC1 MPRIP CKB RABL6 CLINT1 PUS1 LYN WASF3 TBCEL UBALD1 ANP32A NELFB PRKAA2 RAP1GAP PSMD3 ZNHIT6 ASPH PSMD12 OTUB1 DENND1A TOP1 WNK1 DCAF5 LHFPL2 SLC4A10 TES FURIN TTLL12 FBXO32 SLC38A10 ALDH6A1 STK25 LRRC47 KLHDC4 UBTD2 ZNF747 IGF2 SYN2 SHMT1 MPND GTF2F1 ANP32E STXBP1 FADS2 DUT ATP1A3 PHLDB1 CAPN2 CLIC4 ATL1 SLC2A4RG GOLGA6C KANK2 ATP6V0C TMTC4 CLSTN1 FAM50A PLAGL1 DGKZ DDX42 XPR1 FCGBP EEF2 SIN3B QTRT1 RPL10 RUMY4 CCDC85B RPS9 SERBP1 RPL37A STK11 MYBBP1A RND2 H2BC21 PRKCI LBR CCNI SIRT1 GOLGA6D BMP8B ARGLU1 CERS1 USP1 IFNGR1 GPI IMPA2 KBTBD2 RFC2 TGFB1 RPS6KA5 IRF2BP1 LUC7L2 ETF1 STUM WASHC4 LTBP3 TRIM28 DDX54 FYN KRT75 TM2D3 GLUL ZNF610 CRTC2 DNAJB1 SYNCRIP EIF2AK1 RUNDC1 NIPAL3 AAK1 WBP2NL NSMF USP25 HOOK3 VANGL2 SRSF4 ELAVL1 DEK NPEPPS HNRNPAB NAGK H2AZ2 GGNBP2 SIRT6 VSTM4 DSP DIAPH1 CCNYL1 ZCCHC3 REEP4 PDIA2 CGN RAF1 FSCN1 UBE2D1 HNRNPA0 NIPA2 CELF4 KPNA2 RPS4X ACIN1 RPL14 HSF1 KLC1 SLC32A1 RNPS1 ATOH8 RAPGEFL1 FRZB WEE1 GIPC1 MORC4 PDS5A CDC16 TSNAXIP1 AEBP2 NUDT3 IQGAP2 RPF2 SH2B2 ATRNL1 PNMA1 CALR PPIP5K2 METRN FXR2 SMS RTKN2 RNASEK CNP TMEM260 PCDHA4 TAF15 GADD45A GP1BA UBAP1 RAPGEF4 SNRPB DDX51 RPL28 CAP2 VEGFB ELP1 PRDX2 FTH1 RCOR1 COMT CAPNS1 RBM42 SLU7 BTF3 KAT5 ACTN4 AFF4 SOX4 TCF7L2 SMCO4 MRPS26 SLC25A10 PTPN6 PIP4P1 MFSD12 ERO1B EEF1D SETD5 TBCD RBBP7 PARP1 POU3F2 LENG8 ELL2 TMEM266 CFAP36 BET1L MCL1 NDFIP1 BROX RNF44 SNX29 GLO1 HDGFL2 FBXO25 GOLGA6B BASP1 ASTN2 PDCD4 THAP4 FBXL19 REXO2 KIF7 TBKBP1 KIF18B BCORL1 CNNM2 SLIT2 RPS21 POLR1D RPL23A COQ8A PAGR1 C1QL1 TULP1 ZNF706 SPTBN1 MCRIP2 DYRK1B LONP1 HES6 UBE2S NUCLEOLIN ZC3H4 RHPN1 KLHL23 EIF3J SLC4A3 TLN1 EIF1AX CDC6 TLE3 G3BP1 ZCCHC14 OCIAD2 SH3BP4 TGOLN2 LMTK1 NF1 ACTN1 PCBP2 WNK4 GLOD4 COL9A1 GRK3 S100A10 HNRNPA2B1 UNC5A CFC1 PLEKHG2 FZR1 OAZ2 SETD1B PPM1G PBRM1 ABCC8 NOAZFP EDC3 MPHOSPH6 ZCCHC7 EPHB4 NME4 PPIB GHR HEBP2 HEATR1 OGFOD1 DDRGK1 SRSF3 SLC6A8 PIP5K1C RAB12 APPL1 CKMT1B BNIP2 RPS15 ABCD3 STK26 TSPYL2 EIF4ENIF1 OLA1 SUPT6H KRT19 SRM AKR1A1 CENPF C2CD2 PDCD5 HSPG2 POLR3H LSM14A VPS54 CNTROB FLAD1 USP22 SIRAL2 KLF15 RRAS2 VRTN SMC4 ZNF385A PLP2 DKK3 NCOR2 AURKB PTPRF PACS1 DYNLL2 RPS3 UCK2 NPIPB5 PCNX1 OPN3 H2BC5 MACF1 RPL6 PIK3R1 SDHA STX6 CNKSR2 MEGF11 IRS2 DHX38 CNTN1 ZBED3 PPP2CB STRN4 EPHB1 PPP1R14C RPL19 GOLM1 ITPKC DSG2 IL13RA1 MYBL2 PDP2 NME1 BMS1 PAIP2 TAOK2 ATP5MC2 PCBD1 CUL2 PPP1R3E GPRIN1 CERT1 SACM1L TFAP2A HOOK1 RAB21 GTF2E2 ORMDL3 OGA KCTD21 SMTN FARSA NID1 MCTS1 ADAMTSL5 HNRNPL FGF13 CHERP ANO6 EP400 ULK1 DNM2 PRODH CD8A MAP3K10 IFIH1 PRDM8 PRDX6 SNX1 CAB39 SH3GL2 GNA11 CANX KANSL1L ST3GAL2 HUWE1 EEF1A1 CCDC18 HSP90AB1 ATP2A2 DCAF15 LZTS3 FLYWCH1 WBP11 C1QBP DCAF4 MROH1 RNF122 POLG UBE2B MYO1C ENAH PKP4 POLR2J3 BSG PXN PKN3 SRSF9 NOC4L SFSWAP CLUH GSC NOMO2 IFI30 SRPX CDKN2A GRWD1 UBL3 MTA1 PLEKHM2 CDC20B EFHD2 GGA3 BCL7C VDAC2 RNF187 TRPV2 PRPS2 LRP2 PERP SLC20A1 PML PTS CSNK2A2 KDM5C LPIN1 ME1 USP37 CBX4 CD81 BOLA3 TPT1 TRMT13 DNAJB11 SUDS3 ADGRL1 EIF1 NPM2 ATP7A GNG12 CALM3 FAM124A GNL3L DDI2 RAD54L2 MAPK8IP3 DRD2 MYO15A NVL CPEB4 PTP4A2 FUBP3 YES1 PRKAR1A ZSCAN18 PIM3 ATP5F1B RAP2A PWP1 PI16 FAM168B MPST CSE1L MRPL2 SAFB2 TENM4 TSC22D3 CFDP1 AKIRIN2 ZNF316 NPIPB3 TMEM94 ATAD5 RASIP1 PRIMA1 SLC44A1 KLHL2 MEPCE TSEN34 SSTR3 PPIA RPS5 NME2 EMP2 MIDN MEDAG CPSF4 PLSCR3 ZNF703 NOM1 RPLP1 RACK1 HNRNPUL1 ATP1B3 FAM241A TMEM259 RRP7A SIX5 PEX14 PTMS SAMD4B TPTEP2-CSNK1E EEF1A2 RHPN2 OSBP FAM3C CHD3 SBNO2 ZNF428 NMT1 SPOCK1 RPL18A ARID1A NT5DC2 FAT3 TSPYL1 UGP2 DMWD SPTAN1 RUVBL2 ENTR1 ILF3 SMARCC1 ARFGEF3 YY1 BUB1B RNF167 ZPR1 FUCA2 UBQLN2 RAC1 KDELR1 FOXG1 USP32 MVB12B C1GALT1 PSMC4 XRN2 ALDOA SYP MKI67 CASP2 SLK CERS6 HIC1 ANP32B TMEM147 SCN4A PRR14L AXIN1 SUPT5H TRAPPC6B SSRP1 TASP1 LANCL3 U2AF2 GMPPB AATF HOXB2 PDIA6 KRT10 AUTS2 GSK3A NCOA4 MAP7D1 ZNF786 RTN4 ECI1 SRC MYC SKAP2 STXBP6 FGFRL1 CCP110 GINM1 EIF3F EPB41L4B CSTB ZFC3H1 GDF7 SEC22C MIER3 ZNF711 ZFPM2 GFPT1 DDX21 BYSL NUS1 LPAR1 AURKAIP1 RRM2 YWHAQ PAIP1 FZD8 PPP1R7 TNPO2 PHIP BACE1 SRCAP CCNE1 MXRA7 DIRAS1 ZDHHC23 SACK1F ZDHHC5 CXCL3 TRIM9 PLCG2 CTBP2 ZKSCAN1 POLR2J2 DYNLL1 SLCO2A1 EEF1G ACBD6 CCNK PSMD2 PITX2 NKX1-2 RASGRP1 RPL36 RASGEF1C CEBPA RPLP2 DBNL HEBP1 NFE2L1 PPP4R3A CDC50A HEATR3 CLK2 KLC2 DARS1 SORBS3 MIB2 PTMA ZFAND5 TMEM268 ZNF845 RPL13 UBE2M PLXNA3 BTG1 P4HB BTG2 CBFB FHIP1A SLC25A23 SZT2 FBXW4 APP XPO1 KDM3B KPNA4 ATP6V1C2 MYO5B RPS11 EPN3 YARS1 SMU1 MAPK9 BRF1 RPS2 PSD2 FLVCR1 WDR59 PCNX2 DAZAP1 RAD51 MARCKS ATXN10 PTOV1 ZC3H12D CDT1 PNRC2 CD99L2 ANKRD13B CMBL YBX3 RBM38 KDM6B FAF1 MRFAP1 ARF1 DDX17 SNX27 TOP2B TOM1L2 FRMPD1 RFX6 CTXN1 EMD LMLN GALNS RHOT2 EIF3A CD44 VKORC1L1 SF3B4 ZNF76 C11orf24 PABPN1 SHISA3 SELENOF NAP1L1 NRXN1 SLC25A39 CDK19 EIF4B RFX3 PTCHD1 HDGF ZBTB10 HMCES BHLHE40 RBBP4 GSE1 PROSER2 YWHAG APRT OGFR TSGA10 HERPUD1 FOXD1 RPL15 ZNF460 PGAP1 RPL31 MRPL4 SPCS2 ARF6 SPIRE1 PIP4K2A MORF4L1 GLRX5 GSPT1 ATXN2 ZNF205 TALDO1 HAPSTR1 SCD BHLHE22 TERF2 RPS28 RPL32 ERO1A BCL2L11 RNF10 PPIF MAGEF1 BMAL2 RGS7 CARM1 TXLNG KLHL20 FOSL2 GPSM1 MGAT4B PTPN1 AMZ2 RAB11FIP3 IRAK1 STBD1 H1-10 ATP6AP1 MSH2 TBC1D25 ATRN FOXF2 ERC2 TCOF1 POLE ATXN2L UBQLN1 TCF3 NPAS1 SEC63 BMP7 SLC25A28 RPRD2 GPHN AMER1 ARSI TUBB4A TMEM229B GSG1L SERINC1 USP36 CHCHD6 RNF150 ALG9 SLC37A1 NSDHL GRAMD1C ABCG1 KIAA1958 RAB13 EFL1 TNIK PLD3 LSR CBFA2T3 RELB RALY
Column: mmc1.xlsx-293T-Dan_Nature_2016-AKT1

Genes (1569): NOC4L DDRGK1 MYO6 MAP2K2 PA2G4 TEAD4 MKNK2 CLSTN1 TAF15 TSPYL1 ZNF580 NBPF1 MANEAL PDIA2 MYBBP1A EDA SP3 PIM3 KLHL29 DMWD PCNX2 PIK3IP1 DAZAP1 OAZ1 JMJD8 IGF2 OTUD1 USP25 RAB11FIP3 DVL1 GRK5 H1-10 MAPK1IP1L RPS19 POLR2A PPP1R7 BRCC3 GDI1 ZNF428 DDI2 ZIC2 TMEM160 TMEM214 SMU1 FOXF2 STMP1 KIAA2013 BMI1 DAPK3 TMTC4 IMPA2 LMOD1 TNIK CDC50A NF1 FOXG1 DDX42 GPATCH4 RAP1B EIF5A ALKBH7 PDCD11 GINM1 GLO1 LONRF2 TBC1D9 FAM20B MEDAG TSPAN7 ASXL1 NPDC1 AUTS2 HSPG2 GRAMD1A HERPUD1 ZC3H12D FLYWCH1 PNPLA6 RAP2A RPS15 CAPN10 RPL35 CLIC4 RGS7 VEGFB ATP1A1 GAPDH NT5DC3 SNRNP70 STX1B FUCA2 PIP4K2A DEK RHOQ UHMK1 VHL NUCLEOLIN CNKSR2 QRICH1 RAD54L2 BCL11A SH2B2 SCN4A PREP AMER1 RIMS4 TMC6 GTF2F1 SH3GL2 UBALD1 PHLPP1 MINK1 URI1 LBR EXO1 LTK SLC25A23 DENR GOLM1 SLC20A1 SLC2A1 ACTR2 PLEC FGFRL1 FKBP8 SUPT5H TLN1 MAGEF1 USP32 SIN3B SUPT16H DENND1A POLR2J3 THAP4 NELFB MRPL2 BATF3 RPL14 STRN4 ORMDL3 TCOF1 LMNA EEF2K KDM6B MROH1 FOXN2 TRAPPC11 GPRC5B CRTC2 MYO15A STAU1 EMD PARP1 SF3A1 TGFB1 SELENOF BCOR ARAF MYO1C XPR1 ARHGEF17 ILF2 SOX1 CTDSP1 PPAN-P2RY11 PSMC4 ASPH LMLN BNIP2 PRR14L VAT1L NOM1 SKAP2 TUBA1C NCKAP1 RAB12 MUC5B ZCCHC3 SACS PKN1 GJC1 TAF9B PCBP2 RNASEK PPP6R1 FHL3 KLHDC4 TMEM268 NID1 ZFP36L2 HNRNPM SOX12 MACROD1 TALDO1 CSE1L NME2 SH3BP4 UBE2I KCNK1 COMMD7 ATP2A2 TPTEP2-CSNK1E STXBP1 FBL LZTS3 HUWE1 PARL KRTCAP2 TMX4 AKIRIN2 FAM32A CSPG4 NOTCH3 PHIP SACK1F EFL1 RBM42 CASP2 CARD10 ABCD1 FAM168B P4HB ATL1 SNRPB CFAP36 VANGL2 EIF1B FTO CKMT1B CCDC85B SNX27 UBAP2L NCAPD3 PDS5A ERC2 C2CD2 SH3GLB2 GRB14 BTG1 IGSF21 PRPF31 SARDH POLR1D SRM CDK19 SZT2 ATXN2 MAPK9 ADCY6 ZC3H14 MUC16 TCERG1 RUVBL2 NRARP HMGN5 YBX3 FAM241A RPL8 NAP1L1 TLK1 CNNM3 CSNK2A2 NUS1 TOM1L2 PPIA RPL31 GTF2I EPHB4 TRAPPC6B GSS ABCA3 TJP1 SERBP1 STUM GLOD4 HS3ST4 USP34 TMEM260 CYCS WLS HACL2 MKI67 WBP2NL FBLN1 RAD51 KDELR1 INCENP PTPN6 PPP1R14B YARS1 HAPSTR1 FBXL19 MAST1 NEFL PRKCI RFC2 MYH9 BCCIP SMARCA4 PLXNA3 MFSD12 SMOC1 ARID1A BLVRA SET PTMA RPL37 RPL6 RPS9 BSG ALDH18A1 GHR PKN3 MYH7B EIF1 SMCO4 OGFR ANK1 UBE2G2 DZIP1 PAX6 GOLGA6L4 FUBP3 UBE2B RTN4 PLCG2 CARMIL1 CHCHD10 WDR35 LUC7L ASTN2 GIPC1 GRK3 IL13RA1 BET1L POLD2 STK26 HEBP2 BNC1 CTCFL ANP32E H2BC5 SF3A2 PTOV1 ST13 CGGBP1 TRIM9 CBX5 PTS TBC1D25 FBXO9 FOXD1 HMCES RTN1 TBCEL PRODH NPRL3 WEE1 DENND5A UBE2O MIB2 ZDHHC2 SOX4 SPEN ZDHHC16 GP1BA TOP1 MRPL4 ALDH5A1 CLIP4 DNAJC13 TRMT112 SMS RPF2 GTPBP1 USP22 CLIP3 ATP5MC3 PNRC1 PTPRF SPTBN5 HSD17B14 HNRNPD REEP4 PGRMC2 HNRNPU ILF3 RAPGEFL1 PPP1CC SPTAN1 HMGB2 APP GPI SBF1 RELN DYNC1H1 HSPA5 FEZ2 CNTN1 GALNS BPTF HOXA3 RPL19 PTGES3 HUNK PURA HLF RPL36 SH2D3C FBXO25 GULP1 SMTN CCNYL1 SPEM2 OTUB1 TTLL12 UCP2 PLD3 TUBB4A CCDC160 COP1 SLIT2 TNK2 MRPS26 PPM1G ZNF385A PLAGL1 GSC MPST PWP1 CCDC6 UBXN1 PRKCA SRRM1 POLG CBX4 ABCC8 DNAH11 CAMTA2 ANKHD1 PRDM8 TM2D3 NKX2-3 IQGAP2 FLII SMARCC2 HES6 TERF2 DYNLL1 DIAPH1 MPRIP WDR59 CHERP KPNB1 ATF3 MAP7 KLF16 PSD2 BROX SNX29 LENG8 UBTD2 PRKAA2 PSMD6 SRCAP DSG2 ADAM15 CFC1 MYO5B CEP55 SNRNP25 ATP6V0C ZBED3 PERP SLC25A24 TNPO2 ZBTB21 TBKBP1 BOLA3 SLC44A1 MACF1 VSTM4 TGFBR1 FLVCR1 CFDP1 MORC4 DGKZ AATF PIK3R1 C1QBP CCDC12 FKBP5 TMEM94 U2AF2 ULK1 RBM25 ACTN4 GPRIN1 CTXN1 CEP112 PFN1 PTP4A1 UBL3 TIMP2 HJURP ACTN1 CALM3 CBFA2T3 DAP ZNF395 ATXN2L BACE1 SEC22C RPS5 USP9X RRAS2 CALR TPM4 PSMC3 SEC14L1 NPAS1 ZFHX3 NUDT3 PPIB ARGLU1 RAN VKORC1L1 PCNX1 TXNDC5 ITPKC DNAJB1 RPRD2 CA11 GRAMD1C YY1 AFF2 SACM1L DCAF4 CACNA2D1 CASKIN1 YWHAH PAIP1 SETD1B SUDS3 YME1L1 EIF1AX PSMD4 CCDC91 LAMP5 ZNF713 SLC25A39 RAB21 OLA1 ALG9 NPIPB5 KANSL1L NOMO2 LSM14A PIK3C2B ATP1A3 BRD4 EIF5B KPNA4 RHPN1 ST3GAL2 ST7L WIPF3 NEXMIF ADAMTSL5 CD44 SRSF3 ZNF227 PPP4R3B CTDNEP1 FCGBP NAA15 TTYH2 CERT1 CNTFR RPS10-NUDT3 MYBL2 FASTK DCAF15 NPIPB3 EEF1G KIF22 ARF6 NGEF PLCD3 LY6E AIFM1 NUMBL KIAA1958 VEGFA FCER1G MAPKAP1 CLIP2 MDH2 PLP2 CUL2 CEBPA TUFM CARM1 ZFPM2 ANKRD13B WDR41 STC2 FBXO32 AP2B1 ANKS1A ERO1B FBXW4 PPIP5K2 SAMHD1 SYP AHSA1 CENPF ATXN10 PSMD12 HOOK3 NIPAL3 CCNE1 RPS24 MAP7D1 STK25 EEF1A1 HNRNPA2B1 NUP153 MTA1 HSP90B1 SUMF1 ZNF581 KLC2 ABCD3 CD99L2 UNC5A TLE3 PTP4A2 RUNX1T1 BHLHE22 RAP1GAP TGIF2-RAB5IF HEATR1 POU3F2 OSBP METRN CCNF UBA2 RPS11 SDHA AURKB RNF10 FASN GTF3C6 SORBS3 ZIC5 GLUL FAM124A YLPM1 S100A10 ITGB4 RHOT2 MAP3K10 EPPK1 CELF4 ADISSP RPL41 COL6A1 POM121C GDI2 PAIP2 KBTBD2 ATP7A IRF2BP1 PRRC2C RFX3 ACIN1 ZC3H13 HCFC1R1 KCTD12 PKP4 DDX54 NFAT5 IER5 COPS9 ZCCHC7 ADAM22 HBP1 ARHGDIA PRDX2 DKK3 SLC6A8 PIP5K1C CPEB4 CD81 R3HDM4 PHF19 DYNLL2 PRC1 ENO1 RASGEF1C COMT HIRA DISP2 UBB DDX21 ATOH8 CXCL3 PTPN1 GPHN ATP5MC2 SNTB1 EFNA3 PRKCQ SETD5 CKB CCDC18 RTL8C KMT5A NRXN2 LDAH KLF15 TLE5 CGN MIER3 KRIT1 PGP RPL15 TUFT1 GTF3C4 PML MXRA7 AMOT GFPT1 NKX6-3 NRXN1 MBD2 STAT5B PMAIP1 RAB13 ALDH6A1 UBAP1 PACS1 ZNF76 MSH2 REXO2 CDCA8 METRNL PPP4C ADIPOR2 BYSL ABCG2 AP2M1 MEIS2 RIMKLB BMP8B TMEM50A MTHFD1L IFIH1 EIF2AK1 RHPN2 SAP18 EDC3 PSME3 EFHD1 ANO6 DLG1 FARSA ZNF786 ENTR1 HSD17B4 CHMP4B SREK1 CAP2 BTG4 MYBL1 ZMIZ2 SMC4 RPL37A H2BC21 NCLN TSGA10 CKMT1A TAOK2 RNF168 LONP1 TPCN1 HNRNPAB CSK CATSPERG GIT1 ELL2 VRTN ATRNL1 GGNBP2 TMEM266 RAPGEF4 SIX1 IFITM10 EIF4B OGFOD1 SIMC1 PDP2 HADH FHIP1A RUNDC1 SLC52A2 ZNF316 MARK3 MARVELD1 SND1 DNAJB11 PSAT1 ABCG1 ZNF703 BCL7B PACC1 GOLGA6B ADGRB1 ATRX GOLGA6D ZNF382 TFAP2A BRD3 KRT10 ME1 GDF7 GLRX5 MBD3 ARHGAP12 KLHL20 FAT3 GRK2 SFPQ UBE2D1 POLR2J2 SSTR3 AXIN1 ARFGEF3 PPP4R3A SLU7 SEC63 MCL1 NFATC2IP KNOP1 LAMP1 PALLD USP44 LOXL1 TSEN34 HOXC11 C11orf24 MEPCE WASHC4 HMX1 ENTREP3 CCNI NFE2L1 SLCO2A1 ITPRIPL2 NCOR1 ABHD17A RPL32 CCP110 DENND4B WIPF2 GSE1 UBXN4 ATAD3A TSNAXIP1 IFI30 SYMPK RBPMS2 NDFIP1 VPS13A TES ERF RMI2 ADAMTS8 NOAZFP PNN KIF18B GTF2E2 FZD8 SIRT6 NOP53 RAPGEF1 COL9A1 NPM1 SLC25A10 EWSR1 CDIP1 MIS18A TMEM259 PNMA1 MZT2A HDGF ZNF747 EXOC3 RPS6KA5 FADS2 WASF3 REPS2 CCNK UCK2 NR4A1 RTTN ZDHHC5 RHOB ACAN MPHOSPH6 CRACD SF3B4 UGP2 SMG1 FEZF2 SUPT6H KLC1 RPL4 PEX14 GSK3A OCIAD2 XRN2 ZDHHC23 TULP1 SRSF7 PSMA5 CDT1 SAMD4B CAPNS1 YES1 MAPK12 ELAVL1 PPP1R3E UBE2S CERS1 TRMT13 SIX5 MGAT4B PGAP1 HOOK1 PDAP1 DYRK2 JUP BTF3 EPB41L4B NSDHL HMGA1 NCOA4 YBX1 ZFAND3 SFSWAP AEBP2 PDIA3 WASL DCAF5 SRRM2 CERS6 HMGN2 TSPYL2 RANBP1 STUB1 KDM3B EPN1 RND2 DNPH1 RALY SPOCK1 PRPS2 SLC9B2 RNF214 WIPF1 NKX1-2 EVX2 TUT4 SLK HNRNPH1 BMS1 RPS21 SERINC1 PQBP1 FURIN SPTBN1 HNRNPL PI16 CHCHD6 RUMY4 CPSF4 ZFAND5 FTH1 HDGFL2 DARS1 ARPC5 H2BC18 SBNO2 HNRNPUL1 TBCD HID1 SPOUT1 H1-2 CDIPT POLE ZPR1 RPL10 MAPK8IP3 RBBP4 FANCI FLNA SMARCC1 YTHDF2 DSP CHD3 MCTS1 SERP1 C1GALT1 MEIS3 ALDOA BCL7A MAP1LC3B AGRN AKR1A1 RPS2 TMEM121 ANP32B PLEKHG2 UBA1 TCERG1L IFT54 HNRNPA0 GRWD1 PPP1R14C FNBP1 XPO1 NCOR2 PUS1 WBP11 ETF1 E2F2 LRRC41 SMYD3 UBA52 RABL6 TOP2B CNOT6 RRM2 PSMD3 FYN STX6 PAPOLA SHISA3 CLDND1 GATAD2B DNM2 AAK1 PCBP1 ATP1B3 HCN2 EPHA2 CCM2 QTRT1 GGA3 ZCCHC14 ZNF711 SLC32A1 RPL12 KIF1A STK11 WDR62 ARHGAP11A FOXP4 UBE2M GNL3L PNRC2 SLAIN2 RNASET2 PCBD1 SYNPO2L LAPTM4B MAZ ATP6V1C2 PRB4 GADD45A PARP16 EPHB1 ATN1 PDCD4 BMAL2 GNAI2 BASP1 CNTROB BHLHE40 CDC73 BUD13 VPS54 UBQLN1 MICOS10-NBL1 CDC16 DDX51 TRABD TAF1D NLRC5 TOP6BL SOX18 CLK2 PKDCC RPL13 NIBAN2 SHMT1 CNNM1 POU4F2 HMGB3 GRIP1 NUP133 RRP12 EIF3F ANKRD9 SOD1 FMN2 CANX DDX23 PTMS SRSF9 ALDH2 JAG2 BMP7 USP36 IFNGR1 EEF2 PITX2 FARP1 EIF4ENIF1 FLAD1 MLST8 VDAC2 LARP6 CHEK1 IKZF4 ZSCAN25 ATF4 TUBB4B AURKA ZNF570 RNF167 RNF44 KRT75 MYC SLC36A4 SIRAL2 PCGF2 LUC7L2 RNF150 ZNF706 S100A11 MZT2B WNK4 MORF4L1 ZNF575 RPS28 BRSK1 SYPL2 PPP1R12C HAGH FRMPD1 HIC2 VWA8 GNA11 CDKN2A ARIH1 RCC2 H2AZ2 BTG2 VPS37D TM9SF3 EEF1A2 SKIC3 NMT1 SLC30A5 NONO RPL23 NAA10 RPLP1 MED4 PAGR1 RAC1 HSP90AB1 XRCC6 ADARB1 UBE2R2 ENKD1 OAZ2 RPA1 H1-4 EIF3A ATRN ATAD5 BCL2L11 MGRN1 CLINT1 NR5A1 FAM3C ATF5 HEY2 RAB7A ARSI CLUH EMP2 CTBP2 PDCD5 PBRM1 NUCKS1 EIF3J PABPN1 OGA SYN2 PLEKHM2 STXBP6 EFHD2 THOP1 FGF13 GOLGA6C RNF187 ASNS MIDN WDR7 HSF1 USP7 NUDC NSMF OPN3 PPP2CB CACYBP TUBB6 HPRT1 ACTB HIC1 TEX261 MEGF11 LYN KLHL2 TCP1 TUBB2B SLC37A1 LRRC47 TMUB1 TOMM20 NUPR1 SLC38A10 RANBP9 BZW2 SHISA5 EIF4E RACK1 DIRAS1 MATN3 RPS4X SLC4A10 ECHDC1 TOMM40 ARHGEF7 GOLGA6A WNK1 NPEPPS EEA1 BCL7C HNRNPA3 FRA10AC1 ENAH PABPC4 BICRA FZR1 APRT CUL3 PCDHA4 ZNF205 RPS16 BCORL1 BAZ1A G3BP1 CAVIN1 FAN1 PPIF SYNCRIP CKAP4 EGR3 DBNL LPAR1 CMBL SCAPER TMEM147 SRPX TAF9 ZNF816 CREBBP STBD1 HOXD1 SNX1 BRF1 NR2C2 ATP5F1B HEBP1 UBALD2 PHKA1 DSE TSC22D3 RAI1 LMNB1 RASGRP1 KAT5 GLYR1 USP1 LANCL3 RPL23A NIPA2 SCD PAFAH1B3 BIN3 GNG12 WDR5 CDC6 SIRT1 MRFAP1 EEF1D MCFD2 DDX17 ACBD6 UBE2H TTLL11 KIF2A FRZB TRIM28 DHX38 TGOLN2 NUCB1 PDCD6IP TCF7L1 GBF1 ELP1 RPS3 AMZ2 RTKN2 ZNF358 ATP6AP1 ZFC3H1 ZNF460 HNRNPH3 GMPPB EP400 SUMO2 SLC4A3 ARL8B UBQLN2 UCHL5 ADGRL1 RELB PHLDB1 DRD2 ZNF845 MLLT1 MSRB2 OTUD5 SEC11A ERO1A FOXO3 SRSF4 NME1 BCL9L TPT1 BUB1B MAMSTR TCEA2 NME4 PDCD10 FXR2 THG1L SPIRE1 UBQLN4 IRAK1 WBP1L DUT TRIM67 HDAC4 HES4 CNNM2 GCGR PCM1 YWHAQ USP37 DVL2 ZC3H4 MSI1 AKT1 THRA ANKRD28 ZYX IHH CERS2 SSRP1 CD2AP DYRK1B MVB12B LHFPL2 ZNF219 EXOC8 SEPTIN1 PIAS2 SPCS2 CEP170B INSM1 SMARCE1 YWHAG IRS4 PDIA6 PSIP1 PRKAR1A ZSCAN18 NPM2 MRPL33 TXLNG CARS2 GPSM1 NAA50 RPN2 B4GALT2 ANP32A GNB1 RBM38 TENM4 RUMY2 NVL ATG4B QKI SFRP1 ORAI2 WASF2 TMEM229B GNB2 CDC20B CHAF1A ZKSCAN1 PLSCR3 UBE2Z PSMD2 NT5DC2 MAPRE1 CBFB HCN1 AFF4 SSBP3 UBE2K KIF3B GOT2 RNPS1 KCNJ11 RBMXL2 PROSER2 RPL3 PRDX5 RRP7A RFX6 GNAS KRT19 FAU EPN3 CPSF6 TPI1 SMAD9 NAGK COQ8A PPP3R1 ABL2 MED25 UBP1 SLC25A28 RPL28 NDST1 WIPI1 LTBP3 SRC ECI1 FAF1 HDLBP POLR3H TRIOBP C1QL1 CAPN2 RGMA NOTCH2 AURKAIP1 SYNPO RASIP1 VPS37C TELO2 DZIP1L KANK2 PRDX6 RAF1 TCF3 CLTC PABPC1 SENP3 PXN ZNF574 PIP4P1 HEATR3 KPNA2 MAFK TYMS ATP5F1D FSCN1 LRP2 SLC2A4RG NAPG ZNHIT6 GSPT1 LSR FKBP4 RERE KLHL23 STX4 MARCKS TRPV2 PPP2CA PVR NOL7 CCPG1 GSG1L LMTK1 VAMP2 ZNF610 CD8A CAB39 TCF7L2 ARF1 ERMP1 RRAGC PURB PPP2R2A PGAM1 RPL18A FAM50A PTCHD1 RBBP7 ARF3 TASP1 ZBTB10 CACNA2D2 AZI2 PRIMA1 KCTD21 IRS2 ZNF598 MPND CSTB BAIAP2 FOSL2 SAFB2 LPIN1 HOXB2 RNF122 CNP APPL1 KIF7 RCOR1 MCRIP2 SLC19A1 RPLP2 KDM5C RB1 MZT1
Column: mmc1.xlsx-All_in_Dan_s_Nature-293T

Genes (951): TCEA2 KNOP1 VEGFA WDR62 NUCKS1 PAIP1 RRAS2 MED4 NUP153 PRC1 RNF150 APP PRKAR1A MKI67 MRPL2 MDH2 U2AF2 ATP6V0C HIRA MLLT1 RUVBL2 EIF3J AKIRIN2 CUL3 SPOUT1 ZC3H4 SLC25A39 ZBTB21 ZYX SH3BP4 SLK XPO1 CDC16 SMARCC2 RAI1 PLEC GNA11 DDX21 TMEM214 LUC7L2 BUB1B FRA10AC1 UCK2 EP400 MIS18A RERE ACTN4 NUMBL ARID1A BMS1 HSF1 ZIC5 KANSL1L ABHD17A OSBP PIP4P1 TBCEL TERF2 MTA1 ZNF703 YME1L1 TMEM160 PXN PVR CTXN1 GTPBP1 HERPUD1 PROSER2 ABL2 TBKBP1 KIF22 ABCA3 GOT2 RABL6 RAB21 GIT1 HDAC4 ZDHHC16 SPTBN1 RMI2 ANO6 SMC4 METRNL PLCD3 CCNF CHD3 CRACD SHMT1 PIP5K1C UBE2D1 CDT1 ANKS1A TSEN34 MAPKAP1 FLAD1 ATXN10 DDI2 BMAL2 TCOF1 CDIPT CDKN2A PKDCC ARHGAP11A PUS1 TMEM50A SLC25A10 GJC1 KRTCAP2 ZBTB10 SBF1 SYNCRIP ATP6AP1 SRRM2 AURKB PLD3 MARK3 ZNF358 NOC4L ZC3H14 DSG2 FOXD1 RAB11FIP3 ZNF706 ASXL1 PHLDB1 ACIN1 STRN4 QKI PLSCR3 CBX4 THOP1 SF3A1 PLAGL1 FUBP3 VHL ANKRD28 ULK1 PNRC1 TOP2B PPP6R1 HDLBP ELAVL1 POLR2A MYH9 TPM4 HBP1 CERS6 MZT1 PKN3 MLST8 NCAPD3 POLE KAT5 GSS FAM50A CCNI APPL1 BNIP2 FARP1 ARF6 TTLL12 ANP32E GINM1 SP3 CARM1 ZFC3H1 FARSA RAC1 PDAP1 MSRB2 MYBL1 SMYD3 ZC3H13 CNNM2 BRF1 BLVRA COMMD7 PDIA6 LONP1 ST13 H1-4 TMX4 CAPN2 SPIRE1 BAIAP2 PNRC2 IRF2BP1 NBPF1 PDS5A SERP1 NUPR1 MCTS1 LRRC41 NOAZFP CCDC6 PTP4A2 ITPKC HAGH GNB1 ACTN1 SMG1 BRCC3 EMP2 EFHD2 GNG12 ZDHHC23 TOM1L2 CARD10 MIDN PSMD2 SETD5 E2F2 PWP1 MGAT4B WDR59 PNN GADD45A CPSF6 PCNX1 RFC2 FKBP8 VAMP2 OAZ2 SYNPO GSE1 NAP1L1 IFT54 PKP4 PLXNA3 HIC2 H2AZ2 DSE SPTAN1 CDC73 PLEKHM2 OTUD5 DYNC1H1 TNK2 SUMO2 FXR2 NONO GTF3C4 YES1 NFE2L1 PGRMC2 EPHA2 STAU1 CENPF STMP1 ZKSCAN1 ZMIZ2 TOP1 ZBED3 CSK UBALD1 KDELR1 DSP ATAD5 ZNF580 PRPS2 PRKCI KDM3B RBM38 HEY2 B4GALT2 RAP2A YARS1 RHOQ EFNA3 POLR2J3 FAM3C MPRIP NCLN POU3F2 FOSL2 COPS9 AKT1 ORAI2 KPNA2 SOX18 QRICH1 CHCHD10 WBP11 XRN2 UBQLN1 MAP7 NAA50 ADARB1 CAPNS1 CPEB4 HUWE1 CDC50A MCFD2 HNRNPL DDX54 EXOC3 FLVCR1 KMT5A H1-10 RCOR1 HADH CARS2 ARHGEF17 ELL2 PHKA1 ZFP36L2 HOOK3 SLAIN2 CCDC12 THAP4 OLA1 HNRNPM EPN1 MAGEF1 EWSR1 PTS SMARCE1 EDC3 RPL19 REEP4 GSK3A CREBBP SMTN BACE1 CPSF4 UBE2I AHSA1 ANP32B DDX51 NPRL3 KIF3B CASP2 ZDHHC5 CMBL TTLL11 ZFAND3 FNBP1 SNRNP25 SNX1 KDM6B KLHL20 DARS1 HOOK1 WASL UBE2Z SHISA5 TM9SF3 CLTC ZNF219 CCNK AATF RANBP1 POLG OGA SRRM1 ZIC2 UBAP1 UCHL5 KPNB1 GGNBP2 GDI1 MAP1LC3B WDR41 CKAP4 EIF3A TRIOBP ARHGDIA RAP1B FOXO3 UBE2G2 PSMA5 ADCY6 NME4 KLHL2 RNPS1 ATXN2 USP34 AGRN ARL8B TGFBR1 BCORL1 CAMTA2 CFDP1 KIF7 POLR2J2 AKR1A1 IL13RA1 QTRT1 TSPYL2 SLC20A1 USP9X AURKA HEBP1 ARIH1 LRRC47 ADAM15 EIF2AK1 CALM3 GTF2E2 FZR1 VPS13A MAPK12 MRPL4 SOX12 RHOT2 CHCHD6 POLR3H PSMC4 RHPN1 MEPCE FBL VDAC2 PERP TBC1D25 SND1 MYO6 TMEM259 ZNF385A FAM124A HAPSTR1 BCL9L CHEK1 DUT FEZ2 TMEM94 NAA15 NIBAN2 PSMD12 SBNO2 KDM5C RHOB SFSWAP EXO1 ORMDL3 CAVIN1 CCNE1 CSTB PARL BPTF SCD NUS1 TGOLN2 BTG2 YY1 ARF3 RPA1 PTPRF PTPN1 OCIAD2 RCC2 ARHGEF7 FOXP4 UBE2H MAP3K10 UBQLN4 MAPK8IP3 DHX38 TLE5 PARP1 PIAS2 NT5DC2 NPEPPS THG1L PAPOLA BYSL TLN1 CD99L2 ATP5F1D PAIP2 YWHAH TMEM268 CD44 MAPK9 SMCO4 RBM25 PIM3 AXIN1 CNTROB GFPT1 PRKAA2 AP2M1 ZFHX3 FAN1 RUMY2 BCCIP SMOC1 ZNF581 CLUH H2BC5 ENTREP3 RRP12 C1QL1 SIMC1 DNAJC13 PHLPP1 IQGAP2 ERMP1 PURB ECI1 VEGFB TPCN1 CRTC2 PAGR1 SRSF4 HJURP S100A10 ARAF EIF1B UBE2O CEP55 LUC7L DAPK3 RPL6 SLC38A10 UBALD2 WASF2 EEF2K YLPM1 EIF5A ENTR1 TIMP2 MORF4L1 SAMD4B NR4A1 CAP2 CBFB RIMKLB ZCCHC3 PPP2CA SH3GL2 RNASEK PPP2CB CNNM3 UBA52 PPP1CC SLC25A28 LMNA RBPMS2 ATAD3A UBAP2L SETD1B SDHA NCKAP1 PAFAH1B3 IRS2 ANP32A PSIP1 GNAI2 SOX4 EIF4ENIF1 TSPYL1 HNRNPUL1 ZCCHC14 FLYWCH1 FBXO25 ATXN2L SUPT16H WDR5 PSAT1 HMGB2 USP1 HACL2 GNL3L ARF1 RNF10 RTL8C NAA10 LSR PML NUDC NELFB DGKZ TALDO1 PSME3 REXO2 LAPTM4B JMJD8 CSE1L SLC25A23 DBNL TAF1D FADS2 TELO2 R3HDM4 CCNYL1 CLDND1 CLINT1 MSH2 ABCD3 TEX261 NPDC1 DIAPH1 ST3GAL2 WIPF2 TM2D3 ELP1 AEBP2 ITPRIPL2 THRA CDK19 XPR1 SKAP2 FAM20B RNF44 RPL10 LTBP3 CYCS ILF2 USP25 ATRN DYRK2 KLHDC4 RNF168 LSM14A UBL3 PPP1R7 PDCD4 SMARCC1 AIFM1 NIPAL3 SPCS2 SF3A2 FLNA PALLD ATF3 CDC6 PSMC3 KIF2A ME1 NT5DC3 MORC4 STUB1 ALDH6A1 CERT1 ZNHIT6 CUL2 FHL3 ZFAND5 MYBL2 AURKAIP1 KLC2 GPSM1 BCL2L11 OGFR PEX14 FGFRL1 FAM168B FOXF2 TFAP2A DVL1 JUP ATN1 HPRT1 TUFT1 NUCB1 MED25 PHF19 SIX5 LBR ALKBH7 CAB39 ZNF428 NFAT5 PSMD6 DAZAP1 DDRGK1 CFAP36 MTHFD1L ABCD1 CEP170B GIPC1 FBXW4 ACBD6 WBP1L RB1 GTF2F1 HMGB3 TYMS CD2AP GRK2 GRK5 RNF167 TRIM28 UGP2 UBP1 ZNF598 USP22 CHERP C11orf24 APRT SUPT6H GMPPB PNMA1 SNX27 SRSF3 PQBP1 PURA HEBP2 FAM32A DDX42 WEE1 GDI2 FBXL19 TRABD KCNK1 TJP1 UBE2K POLR1D RUNDC1 EXOC8 NMT1 SAFB2 LARP6 ZNF76 PCM1 ETF1 GLO1 SH3GLB2 MRPS26 MCRIP2 ATRX SAP18 ADGRL1 UBA2 SLC30A5 DNAJB1 CCDC85B UBXN4 GPATCH4 KLHL29 NOM1 TCF7L2 SLC36A4 AMER1 MAPRE1 NOTCH2 KRIT1 DENND4B GRWD1 SNRNP70 MINK1 RRP7A SLC2A4RG RRAGC ST7L PDCD11 NCOR1 INCENP SEC63 CGN MAPK1IP1L CTDNEP1 MYBBP1A NOMO2 WIPF1 PPP2R2A BCL7C ALDOA MBD2 PBRM1 LENG8 RNF187 ATP2A2 KBTBD2 MAFK DENND1A OTUD1 YTHDF2 CLSTN1 GTF3C6 NUDT3 VKORC1L1 DENND5A FANCI RPF2 TEAD4 JAG2 PCNX2 BRD3 LYN TCERG1 MROH1 HCN2 CSNK2A2 TBCD TUBB4B AP2B1 CERS2 TCF3 SORBS3 PRPF31 BTG1 MPHOSPH6 SACM1L TES STX6 YWHAQ FBXO9 STK26 YBX1 ADAM22 TUBB6 UBTD2 SELENOF EIF1AX EIF4E PREP POM121C ERO1A TXLNG MACROD1 PIK3R1 GOLM1 WASHC4 TAOK2 HMCES MICOS10-NBL1 MARCKS DCAF5 TMUB1 GLRX5 MPND SMS NSDHL HSPG2 SRCAP BCL7B BCL7A BMI1 ZNF205 STX4 TMTC4 FASTK PSMD4 EIF1 ATF5 SPEN TGFB1 ANKHD1 YBX3 ALDH18A1 YWHAG BZW2 ZNF574 SLU7 TUT4 DAP CLIC4 DNM2 SLC19A1 USP32 PCBD1 RALY EPHB4 IMPA2 FAM241A XRCC6 FLII ASNS FYN KRT10 PIP4K2A ATP5MC2 MARVELD1 SZT2 ILF3 FKBP5 SYMPK PPP4C SRM HDGFL2 BHLHE40 ACTR2 AZI2 NFATC2IP UBQLN2 NCOA4 IFI30 DMWD UBA1 SSBP3 EEF1D NSMF MIB2 CBX5 GRAMD1A DYNLL2 SEC14L1 GNB2 SUPT5H ZNF575 AFF4 BAZ1A NIPA2 TAF9 PNPLA6 KPNA4 STXBP1 OGFOD1 CCM2 HSD17B4 RAD51 PPP3R1 BOLA3 KLC1 DCAF15 DDX23 STC2 CCP110 DENR NCOR2 ERF RBBP4 SUDS3 TAF15 TSC22D3 USP36 KANK2 IFNGR1 NAGK PTOV1 SCAPER HES6 NUCLEOLIN VPS54 RNASET2 SLC25A24 BRD4 RAB12 GSPT1 CAPN10 SLC2A1 CA11 ALDH5A1 DEK HNRNPH3 GPHN STAT5B PRRC2C SIRT1 EIF5B MXRA7 BATF3 UBE2B CHAF1A COQ8A ENAH CNP SREK1 MYO1C KIAA2013
Column: mmc1.xlsx-All_in_Dan_s_Nature-All

Paper: PMC12254773 (part 1 of 2)
